Gene lists read by software from the paper's tables and supplementary files (Rummagene). Names were converted to human gene symbols, whatever the organism studied; row order is not kept.

Genes (5): GAPDH HDAC1 HDAC2 HDAC3 HOXA10
Column: cmar-11-7065.nxml--Genes
Caption: method with normalization to the housekeeping gene GAPDH. The primer sequences are listed in **Table 1**  Primer pairs used for qRT-PCRHOXA10HDAC1HDAC2HDAC3GAPDHHDAC1 ChIP-primer 1HDAC1 ChIP-primer 2HDAC1 ChIP-primer 3

Paper: PMC6666378
